Paper: PMC8602096
Source: Rummagene, which extracts columns of genes from supplementary tables. Genes are given as human symbols even where the study used another organism, and not in the table's order.

Column: Data_Sheet_3.DOCX-0-ID
Caption: only 182 DEGs were shared in DN, LN, and FSGS patients (Figure 1B and **Supplementary Figures 1A–C**)  Click here for additional data file
Genes (9): LCP2, CD44, VWF, ITGB3, SELL, FN1, PECAM1, PTPRC, ITGAV

Column: Data_Sheet_1.XLSX-Sheet1-INTERSECTIONAL_GENE
Caption: was considered to be statistically significant. The details of transcriptome analysis are provided in **Supplementary Method**  Click here for additional data file
Genes (153): LOXL1, PLTP, KDELR3, TUBB, COL4A1, ZBTB1, YWHAH, CTSS, ITGB3, FCHSD2, GPC4, MEF2C, HOPX, SERPING1, LAMC2, RPA1, RND3, POSTN, PYCARD, BAZ1A, CORO1A, ILF2, IFI44, IL10RA, CTSK, DDX60, HLA-DPB1, EFHC1, VIM, GBP2, PSMB9, RAI2, IFI44L, SERPINB9, FZD7, YLPM1, EVI2A, CDH11, CD48, VLDLR, ARHGAP29, C1S, BCLAF1, LAPTM5, PTPRE, TRIM22, SLCO3A1, PECAM1, LAMA4, ELK3, EDNRA, HLA-E, SPRY1, LY96, ITGAV, CD47, COL1A2, AEBP1, HSPA5, FN1, IL27RA, RAB11A, IMPDH2, TIMP1, FLRT3, MTHFD2, JAK1, HLA-DMB, TSPAN13, TGFBI, CFH, IFNGR1, ALOX5, FILIP1L, CX3CR1, SLAMF8, ATP2B4, PDIA4, CASP3, COL6A3, IFITM2, FHL1, PSMA1, TNFAIP8, MYOF, RNASE1, CKLF, HLA-DPA1, RGS4, HTR2B, SETX, PSMB10, RAB31, MAP1B, LCP2, ITGB2, PSD3, RAC2, TM9SF2, CD2, HLA-DMA, CLEC2B, ENAH, NR3C1, MX1, MAFB, PON2, PDGFRA, CD44, SLPI, PSMB8, AHR, SLC2A10, PAK2, TNC, OXR1, DCTD, PLEK, TNFAIP2, ASNS, IQGAP1, DOCK2, RAN, HDAC9, ANXA2, SELL, DSE, EFNB2, RB1, SCRN1, ARHGDIB, ADA, CASP1, TRAM2, PAPSS1, SWAP70, P2RY13, TUSC3, PTPRC, SRGN, FCN1, VCAN, LYZ, ACTR3, ANXA5, AKAP12, SPARC, TUBA1B, GPNMB, ARPC5, VWF, SULF1, ITM2C
